Source: Rummagene, which extracts columns of genes from supplementary tables. Genes are given as human symbols even where the study used another organism, and not in the table's order.

Genes (1436): A2M AAK1 ABCD3 ABLIM1 ACAA1 ACADM ACADVL ACAT1 ACLY ACP1 ACSL1 ACTA2 ACTB ACTG1 ACTN1 ACTN4 ACTR10 ACTR2 ACTR3 ADAM10 ADAM9 ADAR ADD1 ADD3 ADH5 ADI1 AFF1 AGAP5 AHCYL1 AHNAK AHSA1 AK1 AKAP1 AKAP11 AKAP13 AKR1B1 ALCAM ALDH2 ALDH6A1 ALDH9A1 ALDOA ALMS1 AMD1 AMZ2 ANAPC13 ANAPC5 ANK2 ANK3 ANP32A ANP32B ANP32E ANXA2 ANXA5 ANXA6 ANXA7 AP2M1 AP2S1 AP3D1 APEX1 API5 APLP2 APMAP APOD APOE APP ARCN1 ARF1 ARF3 ARF4 ARGLU1 ARHGAP1 ARHGEF12 ARL10 ARL3 ARL5A ARL6IP1 ARL6IP4 ARL6IP5 ARL8B ARMCX3 ARPC1A ARPC2 ARPC3 ARPC5 ARPC5L ARPP19 ASAH1 ASXL2 ATF4 ATG12 ATG3 ATP1A1 ATP1A2 ATP1B1 ATP1B3 ATP2A2 ATP2B4 ATP5F1A ATP5F1B ATP5F1C ATP5F1D ATP5F1E ATP5IF1 ATP5MC2 ATP5MC3 ATP5ME ATP5MF ATP5MG ATP5MJ ATP5PB ATP5PD ATP5PF ATP6AP1 ATP6AP2 ATP6V0B ATP6V0C ATP6V0D1 ATP6V0E1 ATP6V0E2 ATP6V1A ATP6V1D ATP6V1E1 ATP6V1F ATP6V1G1 ATP8A1 ATP8B1 ATRAID ATRX ATXN10 ATXN7L3B AUP1 AURKAIP1 B2M BAG3 BAG6 BASP1 BBX BCAP31 BCL6 BCLAF1 BECN1 BEX3 BEX4 BIN1 BIRC2 BLCAP BLOC1S1 BLTP1 BLTP2 BMI1 BNIP3 BNIP3L BRD2 BRD3 BRD4 BRD8 BSDC1 BTBD1 BTF3 BTG1 BUB3 BUD31 BZW1 C11orf58 C19orf53 C1QBP C3 C3orf62 C6orf62 CAB39 CALD1 CALM1 CALM2 CALM3 CALR CAMK2N1 CAMLG CANX CAP1 CAPN2 CAPNS1 CAPZA1 CAPZA2 CAPZB CASC3 CAST CAT CBX1 CBX3 CBX6 CBX7 CCDC92 CCN1 CCNC CCNG1 CCNI CCNL1 CCT2 CCT3 CCT4 CCT6A CCT8 CD164 CD46 CD47 CD59 CD63 CD74 CD81 CD9 CD99 CDC16 CDIPT CDK2AP1 CDK5RAP3 CDKN1B CDKN1C CDV3 CEBPB CEBPD CELF2 CEP350 CFL1 CFLAR CHD4 CHMP2A CHMP2B CHMP5 CIAO2B CIRBP CISD1 CKAP4 CKB CLCN3 CLDND1 CLIC4 CLK1 CLNS1A CLSTN1 CLTA CLTC CLU CMC2 CMPK1 CMTM6 CNBP CNDP2 CNIH1 CNOT2 CNOT7 CNP COA3 COA8 COL1A2 COL6A1 COMT COPA COPB1 COPB2 COPS5 COPS6 COPS8 COPZ1 COX4I1 COX5A COX5B COX6A1 COX6B1 COX6C COX7A2 COX7A2L COX7B COX7C COX8A COXFA4 CPE CRBN CREG1 CRIM1 CRK CRYAB CS CSDE1 CSNK1A1 CSNK1E CSNK1G2 CSNK2B CSRP1 CST3 CSTB CTBP1 CTBP2 CTDNEP1 CTDSP2 CTNNA1 CTNNB1 CTSB CTTN CUL3 CUTA CYB5A CYB5R3 CYC1 CYCS CYFIP1 DAD1 DARS1 DAZAP2 DBI DBT DCAF6 DCLRE1C DCN DCTN1 DCTN2 DDAH1 DDAH2 DDIT4 DDOST DDR1 DDX1 DDX17 DDX18 DDX24 DDX3X DDX42 DDX5 DECR1 DEGS1 DEK DENND5A DENR DHX15 DHX9 DICER1 DKK3 DLD DLG1 DNAJA1 DNAJB1 DNAJB6 DNAJB9 DNAJC25 DPM1 DPP8 DPYSL2 DST DSTN DUSP1 DUSP3 DUSP6 DUT DYNC1H1 DYNC1LI2 DYNLL1 DYNLRB1 DYNLT1 DYNLT3 DYRK1A ECHS1 ECPAS EDF1 EEF1D EEF2 EFCAB14 EFR3A EGR1 EI24 EIF1 EIF1AX EIF1B EIF2AK1 EIF2S2 EIF3A EIF3B EIF3CL EIF3D EIF3E EIF3G EIF3H EIF3I EIF3K EIF3L EIF3M EIF4A2 EIF4B EIF4E EIF4G1 EIF4G2 EIF4H EIF5 EIF5B ELOB ELOC ELOVL5 EMC2 EMC7 ENAH ENO1 ENOPH1 ENPP2 ENSA EPAS1 EPB41L2 EPHX1 EPM2AIP1 EPRS1 EPS15 ERBIN ERH ERP29 ESD ETFA ETFB EVL EWSR1 EZR FAM107A FAM120A FAM162A FAM168B FAM3C FBL FBXL5 FBXO7 FBXO9 FBXW4 FDFT1 FDPS FEZ2 FGFR1 FH FHL1 FIS1 FKBP1A FKBP2 FKBP3 FLNA FLOT1 FMR1 FN1 FNBP1 FNTA FOS FOXN3 FOXO3 FSTL1 FTH1 FUS FXR1 FYN G3BP1 G3BP2 GABARAP GABARAPL1 GABARAPL2 GADD45B GALNT11 GAPDH GAS7 GATD3 GATM GDI1 GDI2 GHITM GJA1 GLG1 GLO1 GLUD1 GLUL GLYR1 GMFB GNAQ GNAS GNB1 GNB2 GNG5B GNS GOLGA2 GOLGA7 GOLGA8A GOLPH3 GORASP2 GPI GPM6B GPX3 GPX4 GRHPR GRN GSN GSTK1 GSTO1 GSTP1 GTF2A2 GTF2H3 GTF2H5 GTF2I GTF3A GUK1 GYG1 H2AZ1 H2AZ2 H3-3B H3-5 HACD2 HADHA HADHB HAUS2 HAX1 HBA2 HBB HCFC1R1 HDAC1 HDDC2 HDGF HDLBP HERPUD1 HES1 HEXB HIF1A HIGD1A HINT1 HIPK1 HIVEP2 HLA-A HLA-B HLA-C HLA-DPA1 HLA-DPB1 HLA-DRA HLA-DRB1 HLA-DRB4 HLA-E HLA-F HLA-G HMGB1 HMGB2 HMGCS1 HMGN1 HMGN3 HNRNPA0 HNRNPA1 HNRNPA2B1 HNRNPA3 HNRNPAB HNRNPC HNRNPD HNRNPDL HNRNPH1 HNRNPH2 HNRNPH3 HNRNPK HNRNPM HNRNPR HNRNPU HSBP1 HSD17B12 HSD17B4 HSP90AA1 HSP90AB1 HSP90B1 HSPA1A HSPA1B HSPA2 HSPA5 HSPA9 HSPB1 HSPB8 HSPE1 HSPH1 HTATSF1 HTRA1 HUWE1 HYOU1 IARS1 IBTK ID2 IDH1 IDH2 IDI1 IDS IER2 IFITM1 IFITM2 IFITM3 IFNGR1 IFRD1 IFT25 IGFBP5 IGFBP7 IK IL6ST IMPDH2 IPO5 IPO7 IPO9 IRAK1 ISCU ITGAE ITGAV ITGB1 ITM2A ITM2B ITM2C IVNS1ABP JAK1 JTB JUN JUNB JUND KANK1 KARS1 KAT2B KAT6A KCMF1 KCTD12 KHDC4 KHDRBS1 KHSRP KIAA0232 KIF23 KIF5B KLF6 KLHDC10 KLHDC2 KMT5B KPNB1 KRAS KRT10 KTN1 LAMP1 LAMP2 LAMTOR5 LANCL1 LAP3 LAPTM4A LAPTM4B LAPTM5 LARP1 LASP1 LDHA LDHB LEPROT LGALS1 LGALS3 LGALS3BP LITAF LMBRD1 LMNA LMO2 LMO4 LRPAP1 LRPPRC LRRC47 LRRFIP1 LSM14A LSM4 LSM5 LSS LTA4H LUC7L2 LUC7L3 MACF1 MACROH2A1 MAGED1 MAN2A2 MAP1B MAP1LC3B MAP2K1 MAP2K2 MAP4 MAP7D1 MAPK1IP1L MARCHF6 MARCHF7 MARCKS MARCKSL1 MAT2A MAT2B MATR3 MAX MBD4 MBNL1 MBNL2 MBP MCAM MCFD2 MCL1 MDH1 MDH2 MEAF6 MED13 METTL5 METTL9 MFN2 MGLL MGST3 MICU2 MKNK2 MLEC MLF2 MMADHC MORF4L1 MORF4L2 MPC1 MPC2 MPRIP MRFAP1L1 MRPL20 MRPL3 MRPL33 MRPL57 MRPS18B MSN MSRB2 MT-ND5 MT1E MT1H MT1X MT2A MTA1 MTCH1 MTDH MTSS1 MTUS1 MXI1 MXRA7 MYCBP2 MYL12A MYL12B MYL6 MYL9 MYLK MZT2A MZT2B N4BP2L2 NAA50 NACA NAE1 NAP1L1 NARS1 NAXD NBPF1 NBPF15 NBPF9 NBR1 NCKAP1 NCOA4 NCOR2 NDFIP1 NDRG1 NDRG2 NDUFA1 NDUFA10 NDUFA13 NDUFA2 NDUFA3 NDUFA5 NDUFA6 NDUFAB1 NDUFB1 NDUFB11 NDUFB2 NDUFB3 NDUFB4 NDUFB5 NDUFB6 NDUFB8 NDUFC1 NDUFC2 NDUFS1 NDUFS2 NDUFS3 NDUFS4 NDUFS5 NDUFS6 NDUFS8 NDUFV1 NDUFV2 NEDD8 NEK7 NEMF NET1 NFATC2IP NFE2L1 NFE2L2 NFIB NFKBIA NGRN NHP2 NIPSNAP2 NISCH NKTR NME2 NOL7 NOMO1 NONO NOP10 NOP53 NOP56 NPC2 NPEPPS NPTN NR3C1 NRDC NREP NRIP1 NSA2 NT5C2 NUCB2 NUCKS1 NUDT4 OAT OAZ1 OAZ2 OGA OGT OLA1 OPTN OS9 OSBPL8 P4HB PA2G4 PABPC1 PABPC3 PABPC4 PABPN1 PACSIN2 PAFAH1B1 PALLD PALM2AKAP2 PAM PAPOLA PAPSS1 PARK7 PCBP1 PCDHGA1 PCM1 PCMT1 PCNP PDCD10 PDCD4 PDE4C PDHA1 PDHB PDIA3 PDIA6 PDLIM5 PDPK1 PEA15 PEBP1 PEDS1 PFDN2 PFDN5 PFKFB3 PFKM PFN1 PFN2 PGAM1 PGK1 PGM1 PGRMC1 PHB2 PHKB PI4KA PICALM PIK3R1 PINK1 PITPNB PJA2 PKIG PKM PLEKHB2 PLPP1 PLPP3 PLS3 PMP22 PNISR PNMA1 PNN PNRC1 POLR1B POLR2B POLR2E POLR2I POLR2L POMP PON2 PPA1 PPIB PPIG PPP1CB PPP1CC PPP1R11 PPP2CA PPP2CB PPP2R1A PPP3CA PPP3CB PPT1 PRDX1 PRDX2 PRDX3 PRDX6 PREPL PRICKLE4 PRKACB PRKAR1A PRKAR2A PRNP PRPF40A PRPF8 PRRC2C PSAP PSD3 PSMA1 PSMA2 PSMA3 PSMA4 PSMA7 PSMB1 PSMB2 PSMB3 PSMB4 PSMB5 PSMB6 PSMB7 PSMC2 PSMC5 PSMC6 PSMD1 PSMD13 PSMD14 PSMD2 PSMD4 PSMD6 PSMD7 PSMD8 PSMG2 PTBP1 PTGDS PTGES3 PTK2 PTP4A1 PTP4A2 PTPN11 PTTG1IP PUM1 PURA PWP1 QDPR QKI R3HDM2 RAB11A RAB14 RAB1A RAB2A RAB31 RAB3GAP1 RAB5A RAB5B RAB5IF RAB6A RAB7A RABAC1 RABGAP1 RABGGTB RAC1 RACK1 RAD21 RAD23B RAF1 RALBP1 RALGDS RAN RANBP9 RAP1A RAP2A RAPGEF2 RB1 RBBP4 RBBP7 RBL2 RBM25 RBM26 RBM3 RBM39 RBM5 RBMS1 RBPJ RCN2 RDH11 RDX REEP5 REPIN1 RERE RETREG2 REXO2 RGCC RGPD3 RGS2 RGS5 RHOA RHOB RHOQ RHOT1 RNASE1 RNF10 RNF11 RNF114 RNF13 RNH1 RO60 ROCK1 RPL11 RPL13 RPL15 RPL18 RPL18A RPL22 RPL27 RPL28 RPL3 RPL30 RPL31 RPL34 RPL35 RPL35A RPL36 RPL36A RPL36AL RPL37 RPL37A RPL5 RPL8 RPL9 RPLP2 RPN1 RPN2 RPS10 RPS14 RPS16 RPS17 RPS18 RPS19 RPS20 RPS21 RPS24 RPS27L RPS29 RPS3 RPS4X RPS5 RPS6 RPS6KA2 RPS7 RPS9 RRAGA RRAGC RSL24D1 RSRC2 RSRP1 RTL8C RTN3 RTN4 RTRAF RUFY3 RWDD1 RYBP S100A10 S100A11 S100A6 SACM1L SAFB2 SAP18 SAR1A SARAF SAT1 SATB1 SCAMP1 SCD SCP2 SCRN1 SDC4 SDCBP SDHB SDHD SEC11A SEC14L1 SEC23A SEC31A SEC61B SEC61G SEC62 SEC63 SECISBP2L SEL1L SELENOP SELENOW SERBP1 SERF2 SERINC1 SERINC3 SERP1 SERPINE2 SET SETD5 SF1 SF3A1 SF3B1 SF3B5 SFPQ SGK1 SH3BGRL SH3BP5 SH3YL1 SKIC8 SKP1 SLC25A3 SLC25A36 SLC25A4 SLC25A5 SLC25A6 SLC2A11 SLC35E1 SLC35E2B SLC38A2 SLC39A6 SLIRP SLTM SMARCA2 SMARCA4 SMARCC2 SMARCE1 SMURF2 SNN SNRNP200 SNRNP70 SNRPB2 SNRPD1 SNRPD2 SNRPD3 SNRPN SNU13 SNW1 SNX3 SOD1 SON SORL1 SPAG9 SPARC SPARCL1 SPATS2L SPCS1 SPCS3 SPEN SPG7 SPOP SPTAN1 SPTBN1 SPTLC1 SQSTM1 SRGN SRI SRP14 SRP72 SRRM1 SRRM2 SRRT SRSF1 SRSF11 SRSF2 SRSF3 SRSF4 SRSF5 SRSF6 SRSF7 SRSF8 SRSF9 SSB SSBP1 SSR1 SSR2 SSR4 ST13 STAG2 STARD7 STAT1 STAT3 STAU1 STK24 STOM STRAP STX16 STXBP3 SUB1 SUCLA2 SUCLG1 SUMO2 SUMO3 SUMO4 SUN1 SUZ12 SYNE1 SYPL1 SYS1 TACC1 TAF10 TAF7 TAGLN TALDO1 TAOK3 TAPBP TARDBP TARS1 TAX1BP1 TAX1BP3 TBCB TCAF1 TCEA1 TCEAL4 TCEAL9 TCF12 TCF25 TCF4 TECR TERF2IP TFE3 TFRC TGOLN2 THOC2 THOC7 THUMPD1 TIMM17A TIMM8B TIMP3 TJP1 TKT TLE5 TM2D1 TM2D3 TM4SF1 TM9SF2 TM9SF3 TMBIM1 TMBIM4 TMBIM6 TMCO1 TMED10 TMED2 TMED9 TMEM123 TMEM131 TMEM258 TMEM47 TMEM59 TMEM87A TMEM9B TMSB10 TMT1A TMX2 TMX4 TNPO1 TNPO2 TNS1 TOB1 TOMM20 TOMM40 TOMM7 TOMM70 TOP1 TOP2B TOR1AIP1 TPD52 TPI1 TPM1 TPM2 TPR TPT1 TRA2B TRAK2 TRAM1 TRAPPC8 TRIM2 TRIM28 TRIM33 TRIM44 TRIM8 TRMT112 TSC22D1 TSC22D3 TSN TSPAN13 TSPAN3 TSPAN31 TSPAN7 TSPYL1 TSPYL4 TSR1 TTC19 TTC3 TUBA1A TUBA1B TUBA1C TUBA4A TUBB TUBB2A TUBB3 TUBB4B TUFM TUG1 TWF1 TXN TXNDC5 TXNIP TXNL1 TXNL4A U2AF1 U2AF2 UBA1 UBA2 UBA3 UBA52 UBB UBC UBE2A UBE2B UBE2D2 UBE2D3 UBE2E1 UBE2L3 UBE2N UBE3A UBE4A UBL5 UBQLN2 UBR4 UBXN4 UFC1 UFM1 UGCG UGP2 UPF3A UQCR10 UQCR11 UQCRB UQCRC1 UQCRC2 UQCRH UQCRQ UROD USO1 USP11 USP14 USP22 USP33 USP34 USP47 USP7 USP9X UXT VAMP3 VAPA VBP1 VCAN VCL VDAC1 VDAC2 VDAC3 VEGFA VGLL4 VIM VMP1 VOPP1 VPS13C VPS26A VPS28 VPS35 VTI1B WAC WASHC2C WBP11 WDR45B WDR82 WIPI2 WNK1 WSB1 WSB2 WWP1 XPNPEP3 XPO1 XRCC5 XRCC6 YBX3 YIPF6 YME1L1 YPEL5 YTHDC1 YTHDF2 YTHDF3 YWHAB YWHAE YWHAH YWHAQ YWHAZ YY1 YY1AP1 ZBTB18 ZBTB20 ZC3H11A ZC3H15 ZC3H7B ZCCHC24 ZDHHC11B ZDHHC17 ZFAND5 ZFAND6 ZFP36 ZFP36L1 ZFP36L2 ZFR ZIM2 ZKSCAN1 ZMIZ1 ZMYM2 ZMYND11 ZMYND8 ZNF146 ZNF148 ZNF160 ZNF207 ZNF24 ZNF292 ZNF611 ZNF638 ZNF91
Column: 1756-0381-5-18-S5.xlsx-Housekeepers_g-Unnamed_2

Genes (652): AAMP ABCA1 ABCC10 ABCC8 ABCF1 ABCG5 ACHE ACO2 ACTA2 ACTB ACTN4 ADAM10 ADAM18 ADCY2 ADO AGT AHCYL1 AKAP13 ALDH1L1 ALDOA ALMS1 ALX4 AMFR ANKHD1 ANTXR1 ANXA1 ANXA5 AP2B1 AP2S1 APOBEC3F APOC1 APOE APP APPBP2 ARF1 ARIH2 ARL4C ARL6IP5 ASAP2 ASCL2 ATG3 ATG4B ATMIN ATP1B4 ATP2C2 ATP5MC3 ATP6V0E1 ATP6V1D B3GALT2 BAAT BAG1 BAZ2A BBIP1 BLMH BMP1 BRME1 BTG1 BTN3A1 BZW1 C11orf16 C11orf58 C8B CACYBP CALCOCO2 CALM1 CALM3 CALU CAMSAP2 CAP1 CAPNS1 CASP6 CBX1 CCDC15 CCL18 CCT2 CCT4 CCT5 CCT6A CCT6B CD164 CD247 CD2BP2 CD40LG CD59 CD99 CDC14B CDC40 CDC42 CDH6 CDHR1 CDK4 CDKN1C CELF2 CERT1 CFB CHD4 CIAPIN1 CIZ1 CKAP4 CLEC1B CLK1 CNOT1 CNOT4 CNOT8 COL11A1 COL1A1 COL6A3 COL9A2 COPA COPB2 COPS5 COX7C CRNKL1 CRTAM CRYGS CRYM CSH2 CSRP1 CSTF3 CTNNA1 CTNND1 CTSA CTSB CUL4A CXCR5 CYB561 CYP1A2 CYP2A6 CYP2E1 CYP3A43 CYP4A11 CYTH2 DAZAP2 DAZL DDAH2 DDX24 DDX5 DES DGCR2 DHPS DHX15 DKK4 DLD DLGAP2 DLX4 DMC1 DNA2 DNAH7 DNAJA1 DNAJB12 DNAJC24 DNMT1 DPYSL2 DPYSL3 DRD1 DTNA DUSP1 EBNA1BP2 ECHS1 EDA EEF2 EIF1 EIF3A EIF3D EIF3K EIF4G1 EIF4G2 EIF5 ELAVL1 ELAVL2 EML3 EMP1 ENO2 ENTPD6 EP300 EPAS1 EPB41L3 ESD ESR1 ESRRG EWSR1 FABP4 FAM120A FBLN1 FBXW7 FDXR FEM1C FH FHL1 FKBP1A FLG FLNA FMO5 FNDC11 FNTB FOSL2 FOXD3 FOXJ1 FSCN3 FTSJ1 FURIN FUT2 FXYD3 FXYD7 FYB1 G3BP2 GABARAPL1 GABRA4 GAN GAPDH GATAD1 GCC2 GCNT1 GDI2 GDPD5 GGH GGTLC3 GH2 GHRHR GIT2 GLO1 GLS GLUD1 GNB1 GNG7 GOLGB1 GOLIM4 GPR4 GRAP2 GRIA3 GRM1 GRM5 GRN GSN GSTM3 GTF2I GTPBP6 GUCA1A GUF1 H2AC4 H2AZ2 H3C11 HACL2 HAUS3 HBA2 HCFC1 HELZ HFE HIC2 HINT1 HLA-E HLA-G HMCES HMGB1 HMGN4 HNRNPA1 HNRNPH1 HNRNPH2 HNRNPM HOXC5 HOXD10 HSBP1 HSF2 HSP90AB1 HSP90B1 HYDIN ICOSLG ID2 IDH3B IFI30 IFNB1 IFRD1 IFT27 IGBP1 IGF2BP3 IGFBP7 IGSF1 IL9 INPP4A INSIG1 INTS9 ITGB4 ITPR2 JAG1 JAK3 JMJD6 JUN JUNB KCNJ4 KCNJ5 KCNK5 KDELR2 KDM4B KHDRBS1 KIF13A KIF23 KIF2C KIR2DL5B KLHL20 KLRK1 KPNB1 KRTAP5-8 KSR1 L3MBTL1 LAMC1 LARP1 LARP4B LDAF1 LDHB LGALS1 LHFPL2 LIMCH1 LPL LRRC41 LYPD1 LYST MAP7D3 MAPK14 MAPRE1 MARCKS MARF1 MAST3 MAT2A MATN2 MATR3 MB MBNL1 MCF2L MECOM MED8 MEF2A MET METTL3 MFAP3L MGLL MID2 MISP MLEC MMP14 MMP24 MOB1A MR1 MSN MSR1 MTMR3 MTSS1 MUC3A MXRA8 MYCT1 MYL4 MYLK MYO18A MYO1A MYRF NACA NADK NAGLU NAPG NARS1 NBL1 NBR1 NCF4 NDUFA1 NEUROG1 NFATC4 NME2 NMT1 NOP56 NPEPPS NR2E3 NR6A1 OFD1 OGA OGFR OLFML2B OR10H2 OR2J2 OSBPL2 P4HB PACSIN2 PADI4 PAFAH1B1 PAFAH1B2 PAK2 PAK4 PALLD PAMR1 PAQR4 PAX1 PAX3 PCK1 PDGFB PDHA1 PDIA4 PDZD7 PES1 PEX19 PFKP PGA3 PGAM1 PGM5 PHC2 PIK3R3 PITPNA PKD1 PKN1 PLA2G2A PLA2G5 PLK2 PLP2 POLD2 POLR1C POLR2I POLR3C POLR3D POU3F1 PPEF1 PPIE PPM1B PPP1CA PPP2CA PPP2R1A PPP2R2A PPP3CA PPT2 PRDX3 PRKCA PRKCI PRKCQ PRMT8 PRP4K PRPF8 PRRG3 PSEN1 PSIP1 PSMA1 PSMA7 PSMB1 PSMB2 PSMB4 PSMC3 PSMC6 PTBP1 PTGER3 PTP4A1 PTPN21 PWP1 QSOX1 RAB11A RAB14 RAB32 RAB6A RABL2B RAG2 RALBP1 RANBP2 RAPSN RB1CC1 RBM15B RBM25 RBM3 RBMS1 RCAN1 RDH16 RDX RECQL RER1 RGPD3 RGS12 RGS4 RGSL1 RIMS3 RIPK2 RNF125 RNGTT RPL10 RPL18 RPL34 RPL37 RPL37A RPL9 RPS10 RPS18 RPS21 RPS4X RPS6KA2 RRH RRP1B RTCB SAMM50 SARAF SCARB1 SCNN1D SEC23IP SEMA3D SENP7 SERPINA1 SERPINA2 SERPINB6 SF1 SF3A1 SF3A2 SFI1 SFMBT1 SFRP1 SGPL1 SH2D1A SH3BGRL SH3BP2 SH3BP5 SHOX2 SIGLEC5 SIGMAR1 SIK2 SIX2 SKP1 SLC17A3 SLC1A1 SLC24A1 SLC28A3 SLC2A6 SLC35E2B SLC36A1 SLC39A8 SLC4A4 SLC6A20 SLC7A6 SMC2 SNRPN SNTB1 SNU13 SNX3 SON SOX1 SPAG9 SPAM1 SPTBN1 SQSTM1 SRSF4 SRSF9 STAB2 STARD5 STAT1 STAT5A SUMO3 SYNJ1 SYPL1 TAF10 TAF2 TAF5L TANC2 TATDN2 TAX1BP3 TBC1D9 TBL1X TBL1Y TCAF1 TCERG1 TCF3 TCP11 TCTA TGFB1I1 TGFBR1 TGOLN2 THBS1 THPO THRA TIA1 TIMM17A TIMP3 TINF2 TMCC1 TMED2 TMEM151B TMEM243 TMEM41B TMEM59 TMEM87A TMX1 TNFSF12 TNNI3K TOMM20 TOMM7 TOP3B TOX4 TP63 TPD52 TPP1 TPT1 TRA2B TRAF3 TRIM2 TRIM29 TRIM36 TRIM38 TRPM3 TSC22D3 TSFM TSPAN3 TTPA TUBA1B TUBB1 TUBB2B TUBB3 TUFM TUSC3 TXNDC9 TXNRD1 UBA1 UBA2 UBE2B UBE2L3 UBR4 UBXN1 UBXN2B UCK2 UGT8 UNC50 USP7 USP9X VAMP3 VAT1 VBP1 VPS13B VPS16 VTCN1 WDR73 WDTC1 WNT7A WSB1 WSB2 WTAP WWTR1 XPO1 XPO7 YIPF1 YLPM1 YWHAZ ZDHHC17 ZIC4 ZIM2 ZKSCAN1 ZNF185 ZNF214 ZNF280A ZNF423 ZNF586 ZNF592 ZNF780B ZNF81 ZPR1 ZYX
Column: 1756-0381-5-18-S5.xlsx-Housekeepers_h-Unnamed_2

Paper: PMC3599960 (part 3 of 3)
